Source: Rummagene, which extracts columns of genes from supplementary tables. Genes are given as human symbols even where the study used another organism, and not in the table's order.

Genes (12): ECD EIF4EBP1 GTF2E2 HMGA2 MAPKAPK5 MNAT1 MYC NVL PDHX SLC11A2 TRAP1 VDAC1
Column: mmc1.pdf-2-Gene; mmc1.pdf-3-Gene

Paper: PMC13782607
